Gene lists read by software from the paper's tables and supplementary files (Rummagene). Names were converted to human gene symbols, whatever the organism studied; row order is not kept.

Genes (35): ADORA1, ADORA2A, ADORA2B, BRAF, CA9, CCNE1, CCNE2, CDK1, CDK2, EIF4A1, F3, HSPA5, HSPA8, ITGA4, ITGB1, ITGB7, JAK2, LGALS1, LGALS3, MAP2K1, MAPK1, MAPK14, MET, MMP1, MMP2, MMP8, MMP9, NTRK1, P2RY12, PIN1, SCN9A, SIRT2, SLC2A1, SYK, TOP1
Column: main.nxml-Table_1-Gene_name

Genes (23): BRAF, CA9, CCNE1, CDK1, CDK2, F3, HSPA5, HSPA8, ITGA4, ITGB1, JAK2, LGALS3, MAP2K1, MAPK1, MAPK14, MET, MMP2, MMP9, NTRK1, P2RY12, PIN1, SLC2A1, SYK
Column: main.nxml-Table_2-Gene_name

Paper: PMC11064450
